Paper: PMC9308330 (part 2 of 4)
Source: Rummagene, which extracts columns of genes from supplementary tables. Genes are given as human symbols even where the study used another organism, and not in the table's order.

Column: 40246_2022_399_MOESM3_ESM.xlsx-DEG_3h-Gene_name
Genes (835): A2M, AAK1, ABCA5, ABCG1, ABHD2, ABHD3, ABHD4, ABLIM2, ABLIM3, ABRA, ACE, ACKR3, ACSL1, ACSS3, ACTA2, ACTB, ACTG1, ACTN1, ACTN2, ACTN4, ADAMTS4, ADAMTS9, ADH1B, ADH1C, ADIPOR1, ADM, ADRA2B, ADRB2, ADSS2, AFAP1L1, AFF4, AGO2, AGPAT2, AKAP12, AKIRIN1, AKIRIN2, ALDH1A3, ALG2, ALPK3, AMD1, ANGPT1, ANGPT2, ANGPTL2, ANKRD1, ANKRD33B, ANKRD37, ANKRD9, ANXA3, AP1AR, APBB2, APBB3, APCDD1, AQP3, ARF4, ARF6, ARHGAP18, ARHGAP26, ARHGAP28, ARHGAP29, ARID4A, ARL5B, ARPC1B, ARRDC2, ARRDC3, ART1, ARVCF, ASAH1, ASAP2, ASB2, ASB5, ASTN2, ATAD2, ATF3, ATOH8, ATOSA, ATP1A1, ATP1B2, ATP1B3, ATP2B1, AVPI1, AZIN1, BACH1, BAG3, BCAR1, BCAR3, BCAS2, BCL6, BCL7A, BEST3, BHLHE40, BHLHE41, BICRA, BIN3, BMP2K, BMP6, C11orf96, C19orf33, C1QB, C1QC, C1QTNF9, C1orf115, C1orf35, C2orf69, C4orf54, CA4, CADM1, CALD1, CALHM2, CARD10, CCDC69, CCDC85A, CCNL1, CD14, CD164, CD248, CD34, CD38, CD55, CD58, CD63, CD9, CDC42EP2, CDC42EP4, CDCA7L, CDK11B, CDK2AP2, CDK4, CDKN1A, CEBPA, CERK, CFAP20, CHAC1, CHMP1B, CHORDC1, CHST15, CIART, CIC, CIITA, CIRBP, CISH, CKAP4, CKB, CKS2, CLCN1, CLCN4, CLCN6, CLDN5, CLIC1, CLIC4, CLTC, CMKLR1, CNKSR3, CNN1, CNN2, CNN3, COA7, COL4A1, COQ10B, CORO1C, COTL1, COXFA4L2, CPEB4, CRACR2B, CRIM1, CRIP1, CRISPLD2, CRK, CRY1, CSF1, CSF3, CSRNP1, CSRP1, CTBP2, CTDSP2, CUL9, CX3CL1, CXXC5, CYP1B1, CYP2U1, CYP51A1, DAAM1, DAB2, DBP, DCHS1, DDIT3, DDIT4, DDX17, DEGS1, DEPP1, DEXI, DGLUCY, DIAPH1, DIXDC1, DLL4, DNAJA1, DNAJB11, DNAJB4, DNAJC3, DOK7, DTNBP1, DUSP1, DUSP10, DUSP14, DUSP2, DUSP4, DUSP8, DYNLL1, DYNLT1, DYRK2, DYRK3, EEIG1, EGR1, EGR2, EIF2AK3, EIF4A1, EIF5, ELN, EMP1, EMP3, ENAH, ENG, ENTREP1, ERBB2, ERCC6, ERO1A, ERRFI1, ESYT2, ETS2, EXOSC10, EXOSC3, F13A1, FABP5, FADS3, FAM107A, FAM110B, FAM131A, FAM13C, FAM217B, FAM43A, FBXO10, FBXO32, FBXW7, FCGR2A, FCN3, FEM1B, FES, FGF6, FGFR1, FHL2, FKBP4, FKBP9, FLCN, FLNA, FLNB, FMNL2, FMO2, FN3K, FNDC3B, FNIP2, FOSB, FOSL2, FOXN2, FOXO1, FSCN1, FSTL3, FURIN, FZD4, GAB1, GABARAPL1, GADD45A, GADD45G, GEM, GJA4, GLA, GLS, GNA13, GNB1L, GNPDA1, GOLPH3, GPAT3, GPCPD1, GPD1, GPIHBP1, GPR157, GPR4, GSDME, GSTM3, GZF1, H2AC11, H2AC4, H2AX, H3C1, H4C2, H4C8, H6PD, HDAC4, HDAC9, HECTD2, HES1, HES4, HEY1, HEY2, HEYL, HGF, HID1, HIF1A, HIF3A, HK2, HLA-DMB, HLA-E, HMGXB4, HMOX1, HNRNPF, HNRNPU, HSF4, HSP90AA1, HSPA12B, HSPA1A, HSPA1B, HSPA2, HSPA4L, HSPB1, HSPB3, HSPB7, HSPB8, HSPD1, HSPE1, HSPH1, ICA1, ICAM1, IDI1, IER5, IER5L, IFRD1, IGF2, IL1R1, IL27RA, IL32, IL34, IL6R, INKA1, INPP5D, INTS6, IP6K2, IP6K3, IRF1, IRF2BP2, IRS2, ISG20, ITGA5, ITGB3, ITPRIP, ITSN2, JARID2, JCAD, JMJD6, JMY, JOSD1, JUNB, KBTBD6, KBTBD8, KCNQ4, KCTD12, KDM4A, KDR, KDSR, KHDC4, KIAA0232, KIF25, KITLG, KLF10, KLF6, KLHL21, KLHL29, KLHL31, KLHL33, KLHL40, KPNA2, KRT18, KY, LAPTM4B, LATS2, LBX1, LCN6, LCOR, LCORL, LDB2, LGALSL, LHFPL6, LIMS1, LIPT2, LITAF, LMAN2L, LMNA, LMOD1, LMOD2, LONRF3, LOXL2, LPL, LRFN4, LRRC30, LRRC52, LRRC59, LYN, LYSET, LYVE1, MAD2L1BP, MAFF, MAFG, MAFK, MAGI1, MALL, MAMSTR, MAP3K14, MAP3K2, MAPK6, MAST4, MAT2A, MBP, MCAM, MED17, MED26, MEDAG, MEF2C, MEOX1, METRNL, MGA, MGLL, MICAL2, MINK1, MKNK2, MLIP, MMP28, MNT, MOCS1, MPI, MPLKIP, MRTFB, MSANTD4, MSN, MT1A, MT1X, MT2A, MTMR3, MX1, MXD4, MYADM, MYC, MYH9, MYL9, MYO10, MYO1C, MYZAP, N4BP3, NAB1, NAB2, NABP1, NANP, NAP1L5, NEDD9, NES, NEU1, NEURL1B, NFE2L2, NFIB, NFIL3, NFKBIA, NFKBIZ, NFYA, NGFR, NHERF1, NIPAL3, NLK, NME1, NME1-NME2, NNMT, NOCT, NOS3, NOSIP, NPR3, NPTX1, NPTX2, NR0B2, NR1D1, NR1D2, NR3C1, NR3C2, NR4A1, NR4A2, NR4A3, NRAP, NRBF2, NRG2, NSFL1C, NSMCE3, NUFIP2, NUMBL, ODC1, OSBPL8, OSGIN1, OXNAD1, P4HA2, PAIP2B, PALMD, PBDC1, PCNT, PCNX4, PDE7A, PDGFA, PDIK1L, PDLIM4, PDP1, PDPN, PDZRN3, PEDS1, PEF1, PER1, PER2, PER3, PERM1, PFKFB2, PFKP, PGM2, PHACTR2, PHC2, PHF23, PHLDA1, PIK3C2B, PIK3IP1, PIK3R1, PIM1, PIM3, PIP4P1, PIP5K1C, PITPNB, PITX2, PKDCC, PLA2G15, PLA2G2A, PLAGL2, PLAT, PLCL2, PLEKHA1, PLXNA2, PMP22, PNO1, POLE3, POM121, PON2, POR, PPARGC1A, PPARGC1B, PPDPFL, PPP1R10, PPP1R14A, PPP1R27, PPP1R3B, PPP1R3E, PPP1R9B, PPP2CA, PPP2R3A, PPRC1, PPTC7, PRELID1, PREX2, PRKAG2, PRKAR2B, PRKCH, PRKCQ, PRPH2, PRR12, PRR33, PTTG1IP, PVR, PWWP2B, PXDC1, PYGL, PYGO1, RAB11FIP3, RAB15, RAB1A, RAB20, RAB3IP, RAI2, RARA, RASGEF1B, RASSF5, RASSF8, RBL1, RBM12B, RBM20, RBM3, RBM39, RBP7, RBPMS, RCSD1, REEP2, RELL1, RELT, RFX5, RHOBTB2, RHOC, RNASE1, RNF103, RNF114, RNF149, RPS6KL1, RPS8, RRAD, RRAGC, RRBP1, RRS1, RUNX1, S100A2, S100A9, SAT1, SBK1, SCML1, SDC4, SDCBP, SEC61A1, SEC61B, SEH1L, SEMA6D, SEPHS2, SERP1, SERPINA5, SERPING1, SERPINH1, SERTAD1, SETDB2, SETDB2-PHF11, SFPQ, SGK1, SGMS2, SH2B3, SH2D3C, SH3BP5, SH3GL1, SHE, SIAH2, SIK2, SIPA1L2, SIPA1L3, SLBP, SLC10A3, SLC11A2, SLC15A4, SLC16A6, SLC18B1, SLC19A2, SLC1A7, SLC20A1, SLC22A23, SLC22A3, SLC22A5, SLC25A30, SLC25A33, SLC25A34, SLC25A5, SLC35B4, SLC38A1, SLC38A2, SLC39A14, SLC3A2, SLC43A2, SLC61A1, SLC66A1, SLC66A2, SLC6A8, SLC7A5, SLC7A8, SLCO2A1, SMAD3, SMG1, SMPDL3A, SNAI3, SNCB, SNN, SNX15, SNX21, SOCS7, SOX4, SOX7, SOX9, SPAG7, SPEN, SPHK1, SPRY2, SPTSSA, SQSTM1, SREBF1, SRGN, SRXN1, ST3GAL5, ST6GAL1, ST6GALNAC6, ST8SIA4, STAC3, STC2, STIMATE, STN1, STOM, STON2, STOX2, STX12, STX3, SYNJ2, TAB1, TACC1, TAGLN, TAGLN2, TAMALIN, TANGO2, TBC1D8, TBX15, TBX2, TBX3, TCF15, TCF4, TEAD3, TEF, TEK, TES, TESK2, TET1, TFCP2, TFE3, TGFB1, TGFB2, TGFB3, THBD, THBS1, THRB, TIMP1, TIMP3, TINAGL1, TJP2, TLE1, TM2D2, TMC6, TMEM106C, TMEM131L, TMEM140, TMEM233, TMEM41A, TMEM70, TMEM88, TMT1B, TNFRSF10B, TNFRSF12A, TNFRSF1A, TNFRSF1B, TNRC6C, TOR3A, TP53INP2, TPCN1, TPM4, TPPP, TRDN, TRIM25, TRIM26, TRIM63, TRPM7, TSC22D2, TSHZ1, TSPAN13, TSPAN15, TSPAN2, TTYH3, TUBA1B, TUBA1C, TUBA8, TUBB2A, TUBB4B, TUBB6, TUBG2, TUBGCP6, TXLNA, TXNDC11, TXNIP, TXNL4B, U2AF1L4, UAP1L1, UBE2O, UBR5, UGCG, UGDH, UNC5B, USF3, USHBP1, USP2, USP36, USP46, USPL1, VCL, VEGFA, VEZF1, VGLL2, VMP1, VPS18, VWA1, WARS1, WDR81, WHAMM, WNT11, WNT9A, WWC2, XBP1, XIRP1, XPO1, XPO4, YES1, YPEL2, YWHAH, YWHAQ, YWHAZ, ZBED8L, ZBTB10, ZBTB21, ZC3H12A, ZC3H6, ZCCHC2, ZEB1, ZFAND5, ZFP64, ZHX3, ZMIZ1, ZNF10, ZNF189, ZNF331, ZNF628, ZNF844, ZSWIM6, ZYX

Column: 40246_2022_399_MOESM3_ESM.xlsx-DEG_3h-Ensembl_id
Genes (836): A2M, AAK1, ABCA5, ABCG1, ABHD2, ABHD3, ABHD4, ABLIM2, ABLIM3, ABRA, ACE, ACKR3, ACSL1, ACSS3, ACTA2, ACTB, ACTG1, ACTN1, ACTN2, ACTN4, ADAMTS4, ADAMTS9, ADH1B, ADH1C, ADIPOR1, ADM, ADRA2B, ADRB2, ADSS2, AFAP1L1, AFF4, AGO2, AGPAT2, AKAP12, AKIRIN1, AKIRIN2, ALDH1A3, ALG2, ALPK3, AMD1, ANGPT1, ANGPT2, ANGPTL2, ANKRD1, ANKRD33B, ANKRD37, ANKRD9, ANXA3, AP1AR, APBB2, APBB3, APCDD1, AQP3, ARF4, ARF6, ARHGAP18, ARHGAP26, ARHGAP28, ARHGAP29, ARID4A, ARL5B, ARPC1B, ARRDC2, ARRDC3, ART1, ARVCF, ASAH1, ASAP2, ASB2, ASB5, ASTN2, ATAD2, ATF3, ATOH8, ATOSA, ATP1A1, ATP1B2, ATP1B3, ATP2B1, AVPI1, AZIN1, BACH1, BAG3, BCAR1, BCAR3, BCAS2, BCL6, BCL7A, BEST3, BHLHE40, BHLHE41, BICRA, BIN3, BMP2K, BMP6, C11orf96, C19orf33, C1QB, C1QC, C1QTNF9, C1orf115, C1orf35, C2orf69, C4orf54, CA4, CADM1, CALD1, CALHM2, CARD10, CCDC69, CCDC85A, CCNL1, CD14, CD164, CD248, CD34, CD38, CD55, CD58, CD63, CD9, CDC42EP2, CDC42EP4, CDCA7L, CDK11B, CDK2AP2, CDK4, CDKN1A, CEBPA, CERK, CFAP20, CHAC1, CHMP1B, CHORDC1, CHST15, CIART, CIC, CIITA, CIRBP, CISH, CKAP4, CKB, CKS2, CLCN1, CLCN4, CLCN6, CLDN5, CLIC1, CLIC4, CLTC, CMKLR1, CNKSR3, CNN1, CNN2, CNN3, COA7, COL4A1, COQ10B, CORO1C, COTL1, COXFA4L2, CPEB4, CRACR2B, CRIM1, CRIP1, CRISPLD2, CRK, CRY1, CSF1, CSF3, CSRNP1, CSRP1, CTBP2, CTDSP2, CUL9, CX3CL1, CXXC5, CYP1B1, CYP2U1, CYP51A1, DAAM1, DAB2, DBP, DCHS1, DDIT3, DDIT4, DDX17, DEGS1, DEPP1, DEXI, DGLUCY, DIAPH1, DIXDC1, DLL4, DNAJA1, DNAJB11, DNAJB4, DNAJC3, DOK7, DTNBP1, DUSP1, DUSP10, DUSP14, DUSP2, DUSP4, DUSP8, DYNLL1, DYNLT1, DYRK2, DYRK3, EEIG1, EGR1, EGR2, EIF2AK3, EIF4A1, EIF5, ELN, EMP1, EMP3, ENAH, ENG, ENTREP1, ERBB2, ERCC6, ERO1A, ERRFI1, ESYT2, ETS2, EXOSC10, EXOSC3, F13A1, FABP5, FADS3, FAM107A, FAM110B, FAM131A, FAM13C, FAM217B, FAM43A, FBXO10, FBXO32, FBXW7, FCGR2A, FCN3, FEM1B, FES, FGF6, FGFR1, FHL2, FKBP4, FKBP9, FLCN, FLNA, FLNB, FMNL2, FMO2, FN3K, FNDC3B, FNIP2, FOSB, FOSL2, FOXN2, FOXO1, FSCN1, FSTL3, FURIN, FZD4, GAB1, GABARAPL1, GADD45A, GADD45G, GEM, GJA4, GLA, GLS, GNA13, GNB1L, GNPDA1, GOLPH3, GPAT3, GPCPD1, GPD1, GPIHBP1, GPR157, GPR4, GSDME, GSTM3, GZF1, H2AC11, H2AC4, H2AX, H3C1, H4C16, H4C2, H4C8, H6PD, HDAC4, HDAC9, HECTD2, HES1, HES4, HEY1, HEY2, HEYL, HGF, HID1, HIF1A, HIF3A, HK2, HLA-DMB, HLA-E, HMGXB4, HMOX1, HNRNPF, HNRNPU, HSF4, HSP90AA1, HSPA12B, HSPA1A, HSPA1B, HSPA2, HSPA4L, HSPB1, HSPB3, HSPB7, HSPB8, HSPD1, HSPE1, HSPH1, ICA1, ICAM1, IDI1, IER5, IER5L, IFRD1, IGF2, IL1R1, IL27RA, IL32, IL34, IL6R, INKA1, INPP5D, INTS6, IP6K2, IP6K3, IRF1, IRF2BP2, IRS2, ISG20, ITGA5, ITGB3, ITPRIP, ITSN2, JARID2, JCAD, JMJD6, JMY, JOSD1, JUNB, KBTBD6, KBTBD8, KCNQ4, KCTD12, KDM4A, KDR, KDSR, KHDC4, KIAA0232, KIF25, KITLG, KLF10, KLF6, KLHL21, KLHL29, KLHL31, KLHL33, KLHL40, KPNA2, KRT18, KY, LAPTM4B, LATS2, LBX1, LCN6, LCOR, LCORL, LDB2, LGALSL, LHFPL6, LIMS1, LIPT2, LITAF, LMAN2L, LMNA, LMOD1, LMOD2, LOC128092252, LONRF3, LOXL2, LPL, LRFN4, LRRC30, LRRC52, LRRC59, LYN, LYSET, LYVE1, MAD2L1BP, MAFF, MAFG, MAFK, MAGI1, MALL, MAMSTR, MAP3K14, MAP3K2, MAPK6, MAST4, MAT2A, MBP, MCAM, MED17, MED26, MEDAG, MEF2C, MEOX1, METRNL, MGA, MGLL, MICAL2, MINK1, MKNK2, MLIP, MMP28, MNT, MOCS1, MPI, MPLKIP, MRTFB, MSANTD4, MSN, MT1A, MT1X, MT2A, MTMR3, MX1, MXD4, MYADM, MYC, MYH9, MYL9, MYO10, MYO1C, MYZAP, N4BP3, NAB1, NAB2, NABP1, NANP, NAP1L5, NEDD9, NES, NEU1, NEURL1B, NFE2L2, NFIB, NFIL3, NFKBIA, NFKBIZ, NFYA, NGFR, NHERF1, NIPAL3, NLK, NME1, NME1-NME2, NNMT, NOCT, NOS3, NOSIP, NPR3, NPTX1, NPTX2, NR0B2, NR1D1, NR1D2, NR3C1, NR3C2, NR4A1, NR4A2, NR4A3, NRAP, NRBF2, NRG2, NSFL1C, NSMCE3, NUFIP2, NUMBL, ODC1, OSBPL8, OSGIN1, OXNAD1, P4HA2, PAIP2B, PALMD, PBDC1, PCNT, PCNX4, PDE7A, PDGFA, PDIK1L, PDLIM4, PDP1, PDPN, PDZRN3, PEDS1, PEF1, PER1, PER2, PER3, PERM1, PFKFB2, PFKP, PGM2, PHACTR2, PHC2, PHF23, PHLDA1, PIK3C2B, PIK3IP1, PIK3R1, PIM1, PIM3, PIP4P1, PIP5K1C, PITPNB, PITX2, PKDCC, PLA2G15, PLA2G2A, PLAGL2, PLAT, PLCL2, PLEKHA1, PLXNA2, PMP22, PNO1, POLE3, POM121, PON2, POR, PPARGC1A, PPARGC1B, PPDPFL, PPP1R10, PPP1R14A, PPP1R27, PPP1R3B, PPP1R3E, PPP1R9B, PPP2CA, PPP2R3A, PPRC1, PPTC7, PRELID1, PREX2, PRKAG2, PRKAR2B, PRKCH, PRKCQ, PRPH2, PRR12, PRR33, PTTG1IP, PVR, PWWP2B, PXDC1, PYGL, PYGO1, RAB11FIP3, RAB15, RAB1A, RAB20, RAB3IP, RAI2, RARA, RASGEF1B, RASSF5, RASSF8, RBL1, RBM12B, RBM20, RBM3, RBM39, RBP7, RBPMS, RCSD1, REEP2, RELL1, RELT, RFX5, RHOBTB2, RHOC, RNASE1, RNF103, RNF114, RNF149, RPS6KL1, RPS8, RRAD, RRAGC, RRBP1, RRS1, RUNX1, S100A2, S100A9, SAT1, SBK1, SCML1, SDC4, SDCBP, SEC61A1, SEC61B, SEH1L, SEMA6D, SEPHS2, SERP1, SERPINA5, SERPING1, SERPINH1, SERTAD1, SETDB2, SFPQ, SGK1, SGMS2, SH2B3, SH2D3C, SH3BP5, SH3GL1, SHE, SIAH2, SIK2, SIPA1L2, SIPA1L3, SLBP, SLC10A3, SLC11A2, SLC15A4, SLC16A6, SLC18B1, SLC19A2, SLC1A7, SLC20A1, SLC22A23, SLC22A3, SLC22A5, SLC25A30, SLC25A33, SLC25A34, SLC25A5, SLC35B4, SLC38A1, SLC38A2, SLC39A14, SLC3A2, SLC43A2, SLC61A1, SLC66A1, SLC66A2, SLC6A8, SLC7A5, SLC7A8, SLCO2A1, SMAD3, SMG1, SMPDL3A, SNAI3, SNCB, SNN, SNX15, SNX21, SOCS7, SOX4, SOX7, SOX9, SPAG7, SPEN, SPHK1, SPRY2, SPTSSA, SQSTM1, SREBF1, SRGN, SRXN1, ST3GAL5, ST6GAL1, ST6GALNAC6, ST8SIA4, STAC3, STC2, STIMATE, STN1, STOM, STON2, STOX2, STX12, STX3, SYNJ2, TAB1, TACC1, TAGLN, TAGLN2, TAMALIN, TANGO2, TBC1D8, TBX15, TBX2, TBX3, TCF15, TCF4, TEAD3, TEF, TEK, TES, TESK2, TET1, TFCP2, TFE3, TGFB1, TGFB2, TGFB3, THBD, THBS1, THRB, TIMP1, TIMP3, TINAGL1, TJP2, TLE1, TM2D2, TMC6, TMEM106C, TMEM131L, TMEM140, TMEM233, TMEM41A, TMEM70, TMEM88, TMT1B, TNFRSF10B, TNFRSF12A, TNFRSF1A, TNFRSF1B, TNRC6C, TOR3A, TP53INP2, TPCN1, TPM4, TPPP, TRDN, TRIM25, TRIM26, TRIM63, TRPM7, TSC22D2, TSHZ1, TSPAN13, TSPAN15, TSPAN2, TTYH3, TUBA1B, TUBA1C, TUBA8, TUBB2A, TUBB4B, TUBB6, TUBG2, TUBGCP6, TXLNA, TXNDC11, TXNIP, TXNL4B, U2AF1L4, UAP1L1, UBE2O, UBR5, UGCG, UGDH, UNC5B, USF3, USHBP1, USP2, USP36, USP46, USPL1, VCL, VEGFA, VEZF1, VGLL2, VMP1, VPS18, VWA1, WARS1, WDR81, WHAMM, WNT11, WNT9A, WWC2, XBP1, XIRP1, XPO1, XPO4, YES1, YPEL2, YWHAH, YWHAQ, YWHAZ, ZBED8L, ZBTB10, ZBTB21, ZC3H12A, ZC3H6, ZCCHC2, ZEB1, ZFAND5, ZFP64, ZHX3, ZMIZ1, ZNF10, ZNF189, ZNF331, ZNF628, ZNF844, ZSWIM6, ZYX

Column: 40246_2022_399_MOESM3_ESM.xlsx-DEG_6h-Gene_name
Genes (763): AAK1, ABCA5, ABHD16A, ABHD2, ABHD4, ABLIM2, ABLIM3, ABRA, ACE, ACOT11, ACP2, ACSL1, ACSS3, ADA, ADAMTS9, ADGRL4, ADH1B, ADH1C, ADIPOR1, ADIPOR2, ADISSP, AFF4, AGO2, AGPAT2, AKAP19, AKIRIN1, AKIRIN2, ALG2, ALPK3, AMD1, AMER1, AMIGO1, ANGPT2, ANGPTL2, ANKRD1, ANKRD12, ANKRD37, ANKRD46, ANKRD9, ANOS1, ANXA3, APBB2, APCDD1, APLN, APOL2, AQP1, AQP3, ARF4, ARHGAP18, ARHGAP28, ART1, ARVCF, ASAH1, ASAP3, ASB16, ASB2, ASB4, ASB5, ASS1, ATF1, ATF3, ATOSA, ATP1A1, ATP1B2, ATP1B3, ATP2B1, ATP2B4, AXIN2, BAG3, BCAR1, BCAS2, BCL10, BCL7A, BEST3, BHLHE41, BIN3, BMAL1, BMP2K, BMP6, BST2, BTG2, C11orf96, C14orf119, C19orf33, C1QB, C1QTNF9, CA4, CADM1, CARD10, CARM1, CASP7, CBFB, CCDC85A, CCDC93, CCSAP, CCT6A, CD14, CD274, CD276, CD34, CD38, CD55, CDC37L1, CDC42EP4, CDCA7L, CDK2AP2, CDK4, CDKN1A, CDS2, CEBPA, CEBPB, CEBPD, CEBPZ, CECR2, CEP170B, CEP350, CEP85, CEP85L, CERK, CERS6, CHD7, CHMP1B, CHORDC1, CHST15, CHSY3, CHTOP, CIAPIN1, CIART, CIC, CIITA, CKAP4, CKS2, CLCN1, CLIC4, CLK4, CLN8, CLTC, CNN1, CNOT12, CNOT8, CNTFR, COA7, COL4A1, COQ10B, COX6A1, COXFA4L2, CPM, CREBRF, CRK, CRY1, CSF3, CSRP1, CTDSP2, CTR9, CTXN3, CXCL14, CYP2U1, CYP51A1, CYTH1, DAB2IP, DBP, DDIT3, DDIT4, DDX17, DDX21, DEPP1, DGKD, DHDDS, DIAPH1, DIXDC1, DLGAP4, DNAJA1, DNAJC27, DOK7, DOP1B, DTNBP1, DUSP1, DUSP10, DUSP14, DYRK1B, DYRK2, E2F8, EEF1AKMT4, EEIG1, EFHD1, EIF1B, EIF4A1, ELF2, ELK1, EMP3, ENAH, ENTREP1, EOLA1, EPHX1, ERF, ESRRG, ESYT1, ESYT2, ETS2, FABP4, FABP5, FADS3, FAM107A, FAM110B, FAM13C, FAM162B, FAM20C, FAM220A, FAM43A, FBXO10, FCGR2A, FCGR3B, FCN3, FEM1B, FHL2, FILIP1L, FITM2, FLCN, FLNB, FLRT3, FN3K, FOXO3, FSAF1, FSCN1, FURIN, FZD4, FZD5, FZD7, FZD8, G0S2, GAB1, GABARAPL1, GADD45A, GADD45G, GEM, GLA, GM2A, GMNN, GNA13, GNPDA1, GOLPH3, GPIHBP1, GPR157, GSDME, H2AZ1, H6PD, HDAC4, HDAC5, HDAC9, HECTD2, HES1, HES4, HEY2, HIC1, HIF3A, HK2, HLA-DMA, HLA-DMB, HLA-E, HLF, HMGB2, HMGCR, HMGXB4, HMOX1, HMOX2, HNRNPU, HOXA9, HSD3B7, HSP90AA1, HSPA12B, HSPA1A, HSPA1B, HSPA4L, HSPB3, HSPB7, HSPD1, HSPE1, HSPH1, HYOU1, IDH3A, IDI1, IER5, IFFO1, IFITM2, IGF2, IL1R1, IL34, IL6R, ING1, INKA2, INMT, INPP1, INTS6, IRF2BP2, IRF2BPL, IRS1, ISLR, ITGA6, JCAD, JMJD6, JOSD1, JUNB, KALRN, KBTBD13, KBTBD6, KCNE4, KCNQ4, KCTD1, KCTD5, KDR, KDSR, KHDC4, KIF13A, KITLG, KLF10, KLF13, KLF15, KLF9, KLHL25, KLHL29, KLHL33, KLHL40, KPNA2, KY, LAMB3, LAMTOR3, LARP4, LBX1, LDAF1, LFNG, LGALSL, LGR5, LHFPL6, LIMS1, LIPT2, LIX1L, LMO1, LMOD1, LMOD2, LONRF1, LONRF3, LPIN1, LRFN4, LRP1B, LRRC32, LRRC52, LUC7L3, LUZP1, LY6E, LYN, LYSET, LYSMD3, MACIR, MACO1, MACROH2A2, MAD2L1BP, MAEA, MAF, MAFF, MAFK, MAGI1, MARCHF3, MARCHF5, MARK4, MARS2, MAST4, MAT2A, MBP, MCF2L, MCL1, MED13L, MED17, MED19, MED9, MET, METRNL, MGA, MICALL2, MID1IP1, MIEF1, MIEF2, MIGA2, MINK1, MKNK1, MKNK2, MLIP, MLPH, MMACHC, MMP15, MMP28, MOCS1, MOGAT1, MPHOSPH10, MPP7, MPV17L2, MRM1, MRPS12, MRPS30, MRTFB, MSANTD4, MSN, MSX2, MT1A, MT1X, MT2A, MTFP1, MTMR3, MTRFR, MTSS1, MVB12B, MXD4, MYC, MYH9, MYO19, MYOG, NAA15, NAB2, NABP1, NANP, NAP1L5, NCEH1, NCOA3, NDUFAF4, NEO1, NEU1, NEURL1B, NFIL3, NFKBIA, NFX1, NGFR, NHERF1, NHSL3, NME1, NME1-NME2, NOP16, NOP2, NPR3, NPTX1, NR1D1, NR1D2, NR3C2, NR4A3, NRP1, NSMCE3, NUFIP2, ODC1, OSBPL8, OSGIN1, OTUD1, OXNAD1, PAK1IP1, PALMD, PAQR4, PBDC1, PCNT, PCTP, PDCD11, PDE12, PDE4D, PDK4, PDPK1, PDZRN3, PER1, PER2, PER3, PERM1, PFKFB3, PGAM1, PGF, PHC2, PHF3, PHF7, PHKG1, PHLDA1, PIGW, PIK3IP1, PINX1, PITX2, PITX3, PKNOX2, PKP1, PLA2G2A, PLCL2, PLEKHA1, PLEKHF1, PMAIP1, PMP22, POLR1A, POM121, POR, PPAN, PPARGC1A, PPARGC1B, PPDPFL, PPL, PPP1R15A, PPP2CA, PPTC7, PRICKLE3, PRKAG2, PRKCQ, PROK2, PRPH2, PRR16, PRRG1, PTGDR2, PTTG1IP, PVR, PXDC1, PYGL, QSOX1, RAB11FIP3, RAB1A, RAB3A, RAB3IP, RAI1, RAI2, RAMP3, RARA, RASSF5, RBBP5, RBFOX2, RBL1, RBM12B, RBM14, RBM14-RBM4, RBM15, RBM20, RBM7, RBP7, RCSD1, RDH13, REEP2, RELL1, RGCC, RGMB, RGS2, RHOB, RHOBTB1, RHOBTB2, RNASE1, RND3, RNF114, RNF122, RNF139, RNF150, RNF40, RNF44, RRAD, RRS1, RUNDC1, RUNX1, S100A11, S100A2, S100A8, S100A9, SCO2, SDC4, SDCBP, SDHAF1, SEC14L1, SEC61A1, SELENOP, SEMA6D, SEPHS2, SERPINA5, SERPINB1, SERTAD1, SESN1, SETBP1, SFXN1, SGK1, SGMS1, SGMS2, SGPL1, SH2B3, SH3BGRL3, SH3BP5, SIK2, SIPA1L3, SIX1, SLC11A2, SLC12A2, SLC16A1, SLC16A9, SLC1A7, SLC20A1, SLC22A23, SLC22A5, SLC25A19, SLC25A25, SLC25A30, SLC25A34, SLC25A5, SLC31A1, SLC35B4, SLC35E4, SLC36A1, SLC38A1, SLC38A2, SLC39A7, SLC3A2, SLC41A1, SLC45A4, SLC61A1, SLC66A1, SLC66A2, SLC6A1, SLC6A8, SLCO2A1, SMC3, SMG1, SMIM29, SMIM3, SMPDL3A, SNAPC2, SNCB, SNN, SNX21, SOAT1, SOCS7, SOX13, SPIRE1, SPNS2, SPOP, SPTSSA, SREBF1, SRGN, SRPRB, SRXN1, SS18L1, SSH1, ST3GAL5, ST8SIA4, STIMATE, SUN2, SYNJ2, TACC1, TAGLN, TANGO2, TASOR2, TBX15, TCF15, TEAD3, TEF, TEK, TENT5B, TENT5C, TESK2, TFEB, TFRC, TGFB3, THBD, THBS1, THEM6, THRB, TIMM22, TIMM8A, TIMP1, TIMP4, TINAGL1, TLE1, TM2D2, TM4SF1, TMCC3, TMEM106C, TMEM131L, TMEM138, TMEM140, TMEM171, TMEM204, TMEM233, TMEM43, TMEM88, TMT1B, TNFRSF12A, TNFRSF1A, TNFRSF1B, TNFRSF21, TP53INP2, TP63, TPM4, TPPP, TRIM25, TRIM27, TRNT1, TRPM7, TRUB1, TSC22D2, TSC22D3, TSKU, TSPAN13, TSPAN4, TUBA1B, TUBA8, TUBB2A, TUBB4B, TXLNA, TXNDC11, TXNIP, TXNL4B, UAP1L1, UBALD2, UBE2O, UBIAD1, UBR7, UCK2, UGDH, UQCC4, URGCP, USF3, USP2, USP36, VAMP1, VEGFA, VGLL2, VPS18, VSIG10, WARS1, WBP1L, WDR37, WNT11, WNT9A, XIRP1, XPO1, ZBED8L, ZBTB43, ZBTB49, ZBTB9, ZC3H12A, ZC3H6, ZDBF2, ZFAND5, ZFP3, ZFP36, ZHX2, ZHX3, ZMIZ1, ZNF17, ZNF181, ZNF189, ZNF200, ZNF250, ZNF256, ZNF30, ZNF44, ZNF48, ZNF480, ZNF527, ZNF529, ZNF540, ZNF552, ZNF564, ZNF629, ZNF658, ZNF669, ZNF684, ZNF697, ZNF780B, ZNF791, ZNF844, ZSCAN20, ZSCAN9

Column: 40246_2022_399_MOESM3_ESM.xlsx-DEG_6h-Ensembl_id
Genes (765): AAK1, ABCA5, ABHD16A, ABHD2, ABHD4, ABLIM2, ABLIM3, ABRA, ACE, ACOT11, ACP2, ACSL1, ACSS3, ADA, ADAMTS9, ADGRL4, ADH1B, ADH1C, ADIPOR1, ADIPOR2, ADISSP, AFF4, AGO2, AGPAT2, AKAP19, AKIRIN1, AKIRIN2, ALG2, ALPK3, AMD1, AMER1, AMIGO1, ANGPT2, ANGPTL2, ANKRD1, ANKRD12, ANKRD37, ANKRD46, ANKRD9, ANOS1, ANXA3, APBB2, APCDD1, APLN, APOL2, AQP1, AQP3, ARF4, ARHGAP18, ARHGAP28, ART1, ARVCF, ASAH1, ASAP3, ASB16, ASB2, ASB4, ASB5, ASS1, ATF1, ATF3, ATOSA, ATP1A1, ATP1B2, ATP1B3, ATP2B1, ATP2B4, AXIN2, BAG3, BCAR1, BCAS2, BCL10, BCL7A, BEST3, BHLHE41, BIN3, BMAL1, BMP2K, BMP6, BST2, BTG2, C11orf96, C14orf119, C19orf33, C1QB, C1QTNF9, CA4, CADM1, CARD10, CARM1, CASP7, CBFB, CCDC85A, CCDC93, CCSAP, CCT6A, CD14, CD274, CD276, CD34, CD38, CD55, CDC37L1, CDC42EP4, CDCA7L, CDK2AP2, CDK4, CDKN1A, CDS2, CEBPA, CEBPB, CEBPD, CEBPZ, CECR2, CEP170B, CEP350, CEP85, CEP85L, CERK, CERS6, CHD7, CHMP1B, CHORDC1, CHST15, CHSY3, CHTOP, CIAPIN1, CIART, CIC, CIITA, CKAP4, CKS2, CLCN1, CLIC4, CLK4, CLN8, CLTC, CNN1, CNOT12, CNOT8, CNTFR, COA7, COL4A1, COQ10B, COX6A1, COXFA4L2, CPM, CREBRF, CRK, CRY1, CSF3, CSRP1, CTDSP2, CTR9, CTXN3, CXCL14, CYP2U1, CYP51A1, CYTH1, DAB2IP, DBP, DDIT3, DDIT4, DDX17, DDX21, DEPP1, DGKD, DHDDS, DIAPH1, DIXDC1, DLGAP4, DNAJA1, DNAJC27, DOK7, DOP1B, DTNBP1, DUSP1, DUSP10, DUSP14, DYRK1B, DYRK2, E2F8, EEF1AKMT4, EEIG1, EFHD1, EIF1B, EIF4A1, ELF2, ELK1, EMP3, ENAH, ENTREP1, EOLA1, EPHX1, ERF, ESRRG, ESYT1, ESYT2, ETS2, FABP4, FABP5, FADS3, FAM107A, FAM110B, FAM13C, FAM162B, FAM20C, FAM220A, FAM43A, FBXO10, FCGR2A, FCGR3B, FCN3, FEM1B, FHL2, FILIP1L, FITM2, FLCN, FLNB, FLRT3, FN3K, FOXO3, FSAF1, FSCN1, FURIN, FZD4, FZD5, FZD7, FZD8, G0S2, GAB1, GABARAPL1, GADD45A, GADD45G, GEM, GLA, GM2A, GMNN, GNA13, GNPDA1, GOLPH3, GPIHBP1, GPR157, GSDME, H2AZ1, H6PD, HDAC4, HDAC5, HDAC9, HECTD2, HES1, HES4, HEY2, HIC1, HIF3A, HK2, HLA-DMA, HLA-DMB, HLA-E, HLF, HMGB2, HMGCR, HMGXB4, HMOX1, HMOX2, HNRNPU, HOXA9, HSD3B7, HSP90AA1, HSPA12B, HSPA1A, HSPA1B, HSPA4L, HSPB3, HSPB7, HSPD1, HSPE1, HSPH1, HYOU1, IDH3A, IDI1, IER5, IFFO1, IFITM2, IGF2, IL1R1, IL34, IL6R, ING1, INKA2, INMT, INPP1, INTS6, IRF2BP2, IRF2BPL, IRS1, ISLR, ITGA6, JCAD, JMJD6, JOSD1, JUNB, KALRN, KBTBD13, KBTBD6, KCNE4, KCNQ4, KCTD1, KCTD5, KDR, KDSR, KHDC4, KIF13A, KITLG, KLF10, KLF13, KLF15, KLF9, KLHL25, KLHL29, KLHL33, KLHL40, KPNA2, KY, LAMB3, LAMTOR3, LARP4, LBX1, LDAF1, LFNG, LGALSL, LGR5, LHFPL6, LIMS1, LIPT2, LIX1L, LMO1, LMOD1, LMOD2, LOC128092252, LONRF1, LONRF3, LPIN1, LRFN4, LRP1B, LRRC32, LRRC52, LUC7L3, LUZP1, LY6E, LYN, LYSET, LYSMD3, MACIR, MACO1, MACROH2A2, MAD2L1BP, MAEA, MAF, MAFF, MAFK, MAGI1, MARCHF3, MARCHF5, MARK4, MARS2, MAST4, MAT2A, MBP, MCF2L, MCL1, MED13L, MED17, MED19, MED9, MET, METRNL, MGA, MICALL2, MID1IP1, MIEF1, MIEF2, MIGA2, MINK1, MKNK1, MKNK2, MLIP, MLPH, MMACHC, MMP15, MMP28, MOCS1, MOGAT1, MPHOSPH10, MPP7, MPV17L2, MRM1, MRPS12, MRPS30, MRTFB, MSANTD4, MSN, MSX2, MT1A, MT1X, MT2A, MTFP1, MTMR3, MTRFR, MTSS1, MVB12B, MXD4, MYC, MYH9, MYO19, MYOG, NAA15, NAB2, NABP1, NANP, NAP1L5, NCEH1, NCOA3, NDUFAF4, NEO1, NEU1, NEURL1B, NFIL3, NFKBIA, NFX1, NGFR, NHERF1, NHSL3, NME1, NME1-NME2, NOP16, NOP2, NPR3, NPTX1, NR1D1, NR1D2, NR3C2, NR4A3, NRP1, NSMCE3, NUFIP2, ODC1, OSBPL8, OSGIN1, OTUD1, OXNAD1, PAK1IP1, PALMD, PAQR4, PBDC1, PCNT, PCTP, PDCD11, PDE12, PDE4D, PDK4, PDPK1, PDZRN3, PER1, PER2, PER3, PERM1, PFKFB3, PGAM1, PGF, PHC2, PHF3, PHF7, PHKG1, PHLDA1, PIGW, PIK3IP1, PINX1, PITX2, PITX3, PKNOX2, PKP1, PLA2G2A, PLCL2, PLEKHA1, PLEKHF1, PMAIP1, PMP22, POLR1A, POM121, POR, PPAN, PPARGC1A, PPARGC1B, PPDPFL, PPL, PPP1R15A, PPP2CA, PPTC7, PRICKLE3, PRKAG2, PRKCQ, PROK2, PRPH2, PRR16, PRRG1, PTGDR2, PTTG1IP, PVR, PXDC1, PYGL, QSOX1, RAB11FIP3, RAB1A, RAB3A, RAB3IP, RAI1, RAI2, RAMP3, RARA, RASSF5, RBBP5, RBFOX2, RBL1, RBM12B, RBM14, RBM14-RBM4, RBM15, RBM20, RBM7, RBP7, RCSD1, RDH13, REEP2, RELL1, RGCC, RGMB, RGS2, RHOB, RHOBTB1, RHOBTB2, RNASE1, RND3, RNF114, RNF122, RNF139, RNF150, RNF40, RNF44, RRAD, RRS1, RUNDC1, RUNX1, S100A11, S100A2, S100A8, S100A9, SCO2, SDC4, SDCBP, SDHAF1, SEC14L1, SEC61A1, SELENOP, SEMA6D, SEPHS2, SERPINA5, SERPINB1, SERTAD1, SESN1, SETBP1, SFXN1, SGK1, SGMS1, SGMS2, SGPL1, SH2B3, SH3BGRL3, SH3BP5, SIK2, SIPA1L3, SIX1, SLC11A2, SLC12A2, SLC16A1, SLC16A9, SLC1A7, SLC20A1, SLC22A23, SLC22A5, SLC25A19, SLC25A25, SLC25A30, SLC25A34, SLC25A5, SLC31A1, SLC35B4, SLC35E4, SLC36A1, SLC38A1, SLC38A2, SLC39A7, SLC3A2, SLC41A1, SLC45A4, SLC61A1, SLC66A1, SLC66A2, SLC6A1, SLC6A8, SLCO2A1, SMC3, SMG1, SMIM10L3, SMIM29, SMIM3, SMPDL3A, SNAPC2, SNCB, SNN, SNX21, SOAT1, SOCS7, SOX13, SPIRE1, SPNS2, SPOP, SPTSSA, SREBF1, SRGN, SRPRB, SRXN1, SS18L1, SSH1, ST3GAL5, ST8SIA4, STIMATE, SUN2, SYNJ2, TACC1, TAGLN, TANGO2, TASOR2, TBX15, TCF15, TEAD3, TEF, TEK, TENT5B, TENT5C, TESK2, TFEB, TFRC, TGFB3, THBD, THBS1, THEM6, THRB, TIMM22, TIMM8A, TIMP1, TIMP4, TINAGL1, TLE1, TM2D2, TM4SF1, TMCC3, TMEM106C, TMEM131L, TMEM138, TMEM140, TMEM171, TMEM204, TMEM233, TMEM43, TMEM88, TMT1B, TNFRSF12A, TNFRSF1A, TNFRSF1B, TNFRSF21, TP53INP2, TP63, TPM4, TPPP, TRIM25, TRIM27, TRNT1, TRPM7, TRUB1, TSC22D2, TSC22D3, TSKU, TSPAN13, TSPAN4, TUBA1B, TUBA8, TUBB2A, TUBB4B, TXLNA, TXNDC11, TXNIP, TXNL4B, UAP1L1, UBALD2, UBE2O, UBIAD1, UBR7, UCK2, UGDH, UQCC4, URGCP, USF3, USP2, USP36, VAMP1, VEGFA, VGLL2, VPS18, VSIG10, WARS1, WBP1L, WDR37, WNT11, WNT9A, XIRP1, XPO1, ZBED8L, ZBTB43, ZBTB49, ZBTB9, ZC3H12A, ZC3H6, ZDBF2, ZFAND5, ZFP3, ZFP36, ZHX2, ZHX3, ZMIZ1, ZNF17, ZNF181, ZNF189, ZNF200, ZNF250, ZNF256, ZNF30, ZNF44, ZNF48, ZNF480, ZNF527, ZNF529, ZNF540, ZNF552, ZNF564, ZNF629, ZNF658, ZNF669, ZNF684, ZNF697, ZNF780B, ZNF791, ZNF844, ZSCAN20, ZSCAN9
